Paper: PMC3518753
Source: Rummagene, which extracts columns of genes from supplementary tables. Genes are given as human symbols even where the study used another organism, and not in the table's order.

Column: v1.xml-Table_1-Gene_Symbol
Genes (14): APOB, C3, ORM1, A2M, APOA1, FGA, APOA2, ORM2, JCHAIN, FGG, TF, HP, HPR, ALB

Column: v1.xml-Table_2-Gene_Symbol
Genes (76): ADAMTS12, SERPINA6, CP, HRG, HYOU1, KRT2, HBB, C9, C1QB, HABP2, F5, APOC3, APOD, SERPINA1, CD14, PIK3CB, C4A, KRT1, APOE, CFAP210, OBSCN, C4BPB, R3HDM1, APOC2, IL12RB1, MASP1, APOC1, A1BG, PON1, AFM, GC, C4BPA, CFB, HBD, MON1A, C1S, COMP, DCD, VPS35L, CD5L, SERPING1, KRT10, AGT, PLTP, IDH3A, TTR, ITIH2, KRT9, ITIH3, SERPINA3, CCT6B, C1QC, KIF21B, CFI, FN1, SAA4, ITIH1, FCN2, SERPINA5, SERPINC1, SELENOP, F2, SERPIND1, CST3, PTGDS, VTN, APOL1, C7, ABCB9, F13A1, LDHB, HBA1, TRIM37, ITIH4, GSN, AMBP

Column: v1.xml-Table_3-Gene_Symbol
Genes (63): SERPINF2, HPSE, PGLYRP2, CFHR1, WDR19, CLIP1, INCENP, SUPT16H, C8G, ACBD3, KIF16B, STX1B, EIF3J, FAM171B, SYNGAP1, SND1, PLA2G7, ZNF37A, TMEM201, HPX, DNAH17, DENND4C, KLKB1, SMC1B, PSMD5, MAP7D1, C8A, EVPL, VPS36, HECTD3, C8B, PLG, CFH, DNAH8, MYO15B, OCA2, CEP164, OGT, DLG5, PIK3C2G, POTEE, FMNL1, TTLL5, LCA5L, NELFB, CDKL1, C6, AHSG, KNG1, ACTB, TSFM, SETD3, TCHP, APOH, ABLIM1, SKOR2, ADAMTSL1, C5, TNFRSF8, PCNT, PLCG1, APCS, RBP4

Column: v1.xml-Table_4-Gene_Symbol
Genes (72): ICAM2, LRRK2, HYOU1, VNN1, TNXB, PLEC, TNFRSF10A, PTPRJ, INCENP, KIF21B, CACYBP, DDX41, PSMD1, H6PD, CST3, S100A9, MRC1, CENPF, NID1, FLT4, SYNGAP1, GPR25, VPS35L, FMN2, SLC6A20, IL12RB1, MCAM, PPBP, IL1RAP, LIG1, CCDC126, TIMP1, RICTOR, FCN2, CEP135, PIK3CB, SMC3, NUMA1, LCAT, SYT13, PLXDC2, PLEKHA7, THBS1, NUP188, AOC2, MEGF8, TRIM37, SELL, ATRN, HMGXB3, MIF4GD, STAG1, CRP, OLFM1, CD163, CETP, ICAM1, ABCB9, CEP164, ATN1, CACNA1B, CHL1, TGFBI, SPRYD3, NEO1, LAMA2, CFAP210, EPC1, TNFRSF8, MMRN2, ENG, PARP14
